Gene lists read by software from the paper's tables and supplementary files (Rummagene). Names were converted to human gene symbols, whatever the organism studied; row order is not kept.

Genes (5): DMP1, FGF23, MEPE, PDPN, PHEX
Column: rsob-5-140201.pdf-7-Unnamed_0

Paper: PMC4345281
